Paper: PMC3224382
Source: Rummagene, which extracts columns of genes from supplementary tables. Genes are given as human symbols even where the study used another organism, and not in the table's order.

Column: 1752-0509-5-155-S6.XLSX-Sheet1-Recon_abbr
Caption: while 23% were reported reversible in the Brenda database (Figure 4C and Additional file **6**)  Additional file 6The filtered S1 SMILEY output. The table contains the filtered SMILEY S1 output as described in materials and methods. The identified blocked reaction is given in column A. Columns B-J report properties of the blocked reactions i.e., causative dead end metabolites, BiGG confidence scores, cellular compartment, whether or not the blocked reaction is in a cascade, blocked reaction components, associated genes, the metabolic subsystem and the metabolic pathway the blocked reaction occurs in. Columns K-O report properties of the S1 solution i.e. the solution category, the experimentally reported directionality and computed directionalities of blocked reactions having category I reversal solutions, the number of resolving reactions composing the solution and the KEGG identifiers of each resolving reaction. The remaining columns report properties of each individual resolving reaction comprising the SMILEY solution i.e. KEGG identifiers, resolving reaction components, metabolic pathway and subsystem and any associated enzyme commission numbers or known human genes  Click here for file
Genes (30): ALDH2, ACOX1, CBR1, AANAT, MMAB, IDO2, SEPHS2, KYNU, DDC, CBS, TMLHE, MAT2B, INMT, AADAT, TGDS, HMBS, SPR, GCH1, SAT2, TREH, COMT, ALOX5, ASMT, CRAT, CYP27B1, NUDT4, DNMT1, PAPSS2, PCYT2, SCLY
